Paper: PMC4219470
Source: Rummagene, which extracts columns of genes from supplementary tables. Genes are given as human symbols even where the study used another organism, and not in the table's order.

Column: bcj201454x4.xls-INA6_in_vitro-Unnamed_1
Caption: Click here for additional data file
Genes (69): FCRL5 BCHE DHRS2 RCC2 TGDS ARL6IP1 SRGAP2 CCR1 TCEAL3 LPXN VARS2 GJB2 DPEP3 JAZF1 MYRF SPAG6 CAPN2 CD58 PTPRC ASL ENAH RNF141 DEPTOR PRKCB SDC1 ACSL4 S100A4 KCTD12 RCN1 RCN3 DKK1 TIAM1 CANX ADM CCNE2 TWF1 ERBB3 TCEAL4 SSBP2 CSTB CYFIP2 ME2 CT45A1 WSB2 CNOT6 NLRP7 CBS KLC2 SC5D ZNF511 NCK2 SERF1A PBXIP1 NAGA COMMD3 TPST2 AP1S2 S100A16 APEH TMPRSS3 AP1G1 SSR3 CCND1 TMEM164 TCEAL1 CEBPB COX15 ZNF107 MAPKAPK3

Column: bcj201454x3.xls-INA6_in_vivo-Unnamed_1
Caption: Click here for additional data file
Genes (159): FAM50A RUNX1T1 PSENEN SYK FAM107B SFPQ MT1F NELFB ACP6 GRWD1 MRPS2 HNRNPA2B1 ZNF680 GDPD5 ABCA1 MAPKAP1 BCL11A RAB8B PFKP BRI3BP CTAG1B HNRNPA3 FCHSD2 SPAG6 INHBE RUFY3 MT2A PEG10 BSCL2 CIB1 COCH COL24A1 TGDS TMEM41A ATRX GART N4BP2L1 N4BP2L2 ST13 CAPN2 RABL6 NEB RAB11FIP1 CLK2 DOK3 GPC6 TMEM138 CT45A1 CARD9 ATP11C NLRP7 EMP3 BCAP31 ADM ANKRD10 CTHRC1 ELL2 RFTN1 S100A6 COX6A1 ABHD17A RHOU ZNF85 ARRDC3 STRBP NIPAL3 SDC1 RECK ETV5 PIK3CD EIF4E2 CT55 EOLA1 ICAM1 MYH10 SSNA1 RPP25 ZNF518A RNF19A RPL4 DNAJC1 LAGE3 IFI44 LPXN ADA MBNL1 MRPS12 NTMT1 ZNF626 DNAJB4 LGALS1 POLE4 SEMA4D DBN1 TMEM45A UBL4A BTK FAM117B MRC2 CYB561D2 CHD9 ARL6IP1 DESI2 S100A4 SC5D ACSL4 RFXANK DPM2 UBE2J1 ST3GAL6 NAA10 ERBB3 MT1E KMT2E IRAK1 SLC52A2 FCRL2 FKBP2 CD38 ENAH PAFAH1B3 HBD GJB2 MT1X RNH1 THEMIS ZNF273 RASSF2 RAB31 ALG3 SREBF1 ZNF107 KCNK17 IL32 DNAH14 TMPRSS3 MRPL34 C2CD5 TRIM59 PLXNC1 SRPK2 H2AC18 KRIT1 ATP6AP1 PHF19 PRP4K CCDC88A RBM38 MT1G FCRL5 DDX17 TPST2 NCK2 MAGED1 ATL1 SIX1 CANX TIAM1 F11R
